Paper: PMC5390115 (part 28 of 38)
Source: Rummagene, which extracts columns of genes from supplementary tables. Genes are given as human symbols even where the study used another organism, and not in the table's order.

Column: mmc3.xlsx-DE_Lists_Exp_2-Unnamed_3
Genes (1976): A2ML1, AARD, AASS, ABCC9, ABHD17C, ACAP1, ACBD7, ACIN1, ACKR1, ACOT2, ACOXL, ACP3, ACSBG1, ACSL6, ACTA1, ACTG2, ACTMAP, ACTN3, ACTR3B, ACVR2B, ADA2, ADAMTS15, ADAMTS16, ADAMTS19, ADAMTS20, ADAMTS8, ADAT3, ADCY2, ADCY5, ADCY8, ADCYAP1R1, ADD2, ADGRA3, ADGRB1, ADGRB2, ADGRG2, ADGRL1, ADGRV1, ADM, ADM2, ADRA1A, ADRA2B, ADRA2C, AFF3, AFP, AGAP4, AGAP6, AGMAT, AGO1, AIF1L, AJAP1, AK4, AKAP1, AKAP7, AKIRIN1, AKR1B15, ALDOC, ALG1L2, ALMS1, ALPL, AMBP, AMER1, AMIGO1, AMT, AMY2B, AMZ1, ANK2, ANK3, ANKEF1, ANKLE1, ANKRD18A, ANKRD18B, ANKRD23, ANKRD24, ANKRD34B, ANKRD35, ANKRD9, ANKS1B, ANKS3, ANKS6, ANO1, ANO5, ANO9, ANOS1, ANTKMT, AOC2, AOX1, AP1M2, AP1S3, AP3B2, APBB3, APCDD1L, APOE, AQP4, AQP6, AR, ARC, ARFGEF3, ARHGAP22, ARHGAP32, ARHGAP33, ARHGAP39, ARHGAP44, ARHGAP8, ARHGEF10L, ARHGEF19, ARHGEF25, ARHGEF26, ARHGEF35, ARHGEF39, ARHGEF4, ARHGEF40, ARHGEF5, ARID2, ARID5A, ARIH2, ARK2C, ARL17A, ARNT2, ARTN, AS3MT, ASNS, ASPNAT, ASS1, ATAD3C, ATAD5, ATCAY, ATF7IP2, ATIC, ATP10A, ATP1A2, ATP1A3, ATP1B2, ATP2C2, ATP8A2, ATRNL1, ATXN7L1, ATXN7L2, AUH, AURKC, AUTS2, AVPI1, AXIN2, B3GALT1, B3GALT5, B3GAT1, B3GNT7, B3GNT9, B4GALNT3, B4GALNT4, B4GALT4, BAIAP2L1, BARX1, BBS4, BCAM, BCAN, BCL11A, BCL11B, BCL2L12, BCL9, BDH1, BDNF, BEND3, BEND4, BEX2, BICDL1, BICDL2, BICRA, BMP7, BMPR1A, BNC2, BNIPL, BPTF, BRSK1, BRSK2, BSN, BSPRY, BTBD17, BTF3L4, BUB1B, C1R, C1S, C1orf210, C21orf91, C2CD4C, C2orf15, C3orf52, C6orf132, C6orf141, CA11, CA14, CABYR, CACNA1A, CACNA1G, CACNA1H, CACNA2D2, CACNB1, CACNB2, CACNB4, CACNG7, CADM2, CADM3, CADPS, CADPS2, CALB1, CALB2, CALCR, CALN1, CAMK1D, CAMK2N1, CAMK2N2, CAMK4, CAMKMT, CAMKV, CAMSAP3, CAND2, CAPN11, CAPN6, CAPRIN2, CARD11, CARMIL1, CARMIL2, CARMIL3, CASP10, CBLC, CBR1, CBS, CBX2, CBX7, CCBE1, CCDC120, CCDC134, CCDC136, CCDC141, CCDC150, CCDC152, CCDC169-SOHLH2, CCDC172, CCDC180, CCDC181, CCDC39, CCDC66, CCDC74B, CCDC77, CCDC78, CCDC8, CCDC85B, CCDC88B, CCKBR, CCNB1IP1, CCND2, CCNE1, CD200, CD24, CD72, CD74, CDC14B, CDC37L1, CDC42BPG, CDC50B, CDCA7L, CDCP1, CDH1, CDH24, CDH3, CDH4, CDH7, CDHR3, CDK14, CDK18, CDK3, CDKL5, CDON, CDS1, CDX4, CECR2, CELF1, CELF5, CELSR1, CELSR2, CELSR3, CENPE, CENPF, CENPH, CENPV, CEP170B, CEP70, CERS4, CES3, CFAP263, CFAP68, CFAP95, CGAS, CGN, CGREF1, CHAF1A, CHCHD6, CHD5, CHDH, CHGA, CHGB, CHML, CHPF, CHRDL1, CHRNA5, CHRNA7, CHRNA9, CHRNB2, CHST13, CHST4, CHST6, CHST8, CHST9, CIART, CIB2, CILP2, CIMAP3, CITED4, CKMT1A, CKMT1B, CLDN1, CLDN10, CLDN19, CLDN3, CLDN4, CLDN6, CLIC6, CLMN, CLMP, CLU, CMKLR1, CMTM4, CNIH2, CNKSR1, CNKSR2, CNMD, CNNM2, CNTN1, CNTN2, CNTNAP2, COA7, COBL, COL14A1, COL16A1, COL21A1, COL22A1, COL26A1, COL4A4, COL7A1, COL8A2, COL9A1, COL9A3, COLGALT2, COMTD1, COQ3, CORO1A, CORO2A, CP, CPAMD8, CPEB1, CPLX2, CPNE7, CPS1, CPSF4, CPT1B, CPZ, CR2, CRABP1, CRABP2, CRB3, CREB3L4, CREBZF, CRHR1, CRIPTO, CRISPLD2, CRLF1, CRYBG2, CSF2RA, CSPG5, CTAGE4, CTAGE6, CTCFL, CTH, CTNNA2, CTNND2, CTSF, CTSH, CTSV, CTTNBP2, CTXN1, CUX2, CUZD1, CXADR, CXCL12, CXCL16, CXCR2, CYB5R2, CYP26A1, CYP2B6, CYP2S1, DAAM2, DAB1, DAGLA, DAPK1, DBNDD1, DCAF12L1, DCAF12L2, DCAF16, DCAF4, DCHS2, DCLK1, DCP2, DCX, DDR1, DDX11, DDX17, DDX25, DENND1C, DEPDC1B, DEPDC7, DERL3, DGAT2, DGKK, DHRS11, DHRS2, DHRS3, DHX33, DHX35, DIRAS1, DISP3, DIXDC1, DLG2, DLG3, DLG5, DLGAP1, DLGAP3, DLL3, DMD, DMKN, DMRTA1, DNA2, DNAH11, DNAH14, DNAJA4, DNAJB5, DNAL1, DNER, DNM1, DNMT3A, DNMT3B, DOCK3, DPEP1, DPEP3, DPF1, DPH6, DPP10, DPP6, DPPA2, DPPA4, DPYSL3, DPYSL5, DRAXIN, DRC4, DSC3, DSCC1, DSEL, DSG2, DTNB, DTX1, DTX3, DTX4, DUSP16, DUSP2, DYNLL2, EARS2, EBLN2, ECEL1, EDARADD, EDNRB, EEF1A2, EEPD1, EFCAB6, EFNA3, EID3, EIF1B, ELF3, ELL3, ELMO3, ELN, EME1, EME2, EMILIN3, EML5, ENAH, ENHO, ENO3, ENPP5, ENTPD2, ENTREP1, EPB41L4B, EPCAM, EPHA1, EPHB2, EPHB6, EPHX3, EPN3, EPOP, EPPK1, EPS8L1, ERBB2, ERBB3, ERICH5, ERVMER34-1, ESCO1, ESPN, ESR2, ESRP1, ESRP2, ESYT3, ETV1, ETV4, EVPL, EXOSC5, EXPH5, FAAH2, FABP7, FAHD2B, FAM107A, FAM110C, FAM117A, FAM117B, FAM124A, FAM131B, FAM149A, FAM156A, FAM169A, FAM221A, FAM241B, FAM47E-STBD1, FANCD2, FAT3, FAXC, FBLN5, FBN3, FBRSL1, FBXO2, FBXO27, FBXO41, FBXO44, FBXO46, FBXW4, FCGBP, FCHO1, FERMT1, FGD1, FGD4, FGF13, FGF19, FGF2, FGFBP3, FGFR2, FGFR3, FGFR4, FHDC1, FHIP1A, FHL1, FKBP11, FLVCR1, FOXA3, FOXD3, FOXH1, FOXJ1, FOXL2NB, FOXO4, FRAS1, FRAT2, FREM2, FSD1, FST, FSTL4, FUT9, FZD2, FZD3, FZD5, FZD7, GABBR1, GABRA1, GABRA3, GABRA5, GABRB2, GABRB3, GABRP, GABRQ, GAL, GAL3ST1, GAL3ST3, GAL3ST4, GALNT12, GALNT16, GALNT17, GALNT3, GALNT8, GAREM1, GAREM2, GARIN1B, GARNL3, GAS7, GASK1A, GATM, GCHFR, GCNT4, GCSH, GDAP1, GDF3, GDPD2, GFPT2, GFRA2, GGT1, GGT7, GIGYF1, GINS4, GIPC2, GJB7, GJC1, GJD3, GLB1L2, GLB1L3, GLCCI1, GLDC, GLI1, GLI2, GLIS2, GLP1R, GLS2, GLT1D1, GLYATL1, GNAL, GNAO1, GNAZ, GNG4, GNL3, GNL3L, GNRH1, GOLGA6A, GOLGA6B, GOLGA6C, GOLGA6L9, GOLGA8B, GP2, GPC2, GPC3, GPC4, GPLD1, GPM6A, GPM6B, GPNMB, GPR153, GPR158, GPR160, GPR176, GPR27, GPR63, GPRASP3, GPRIN2, GPT2, GRB14, GRB7, GRHL1, GRHL2, GRHL3, GRIA3, GRIA4, GRID2, GRIK3, GRIK5, GRIN2A, GRIP1, GRIP2, GRK3, GRM4, GRPR, GRTP1, GSDMB, GTF2H2, GTPBP1, GUCA1A, GULP1, GYG2, HAGHL, HAPLN3, HAPLN4, HAS3, HCN1, HCN4, HDAC11, HDDC2, HECW1, HELB, HELLS, HERC5, HES3, HESX1, HEYL, HHLA1, HHLA2, HIF3A, HK2, HLA-DMA, HLA-DOA, HLA-DRA, HLA-F, HMGA1, HMGB3, HMX2, HNF4G, HNRNPA1L2, HNRNPAB, HOGA1, HOMER2, HOOK1, HOOK2, HPDL, HPN, HRC, HRH2, HRH3, HS3ST2, HS3ST5, HSD11B2, HSD17B13, HSD17B4, HSPA2, HSPE1, HTR1A, HTR1D, HTR2C, HTR3A, HTR7, HUNK, HYAL4, IAH1, IDO1, IFI30, IFITM1, IFNLR1, IGDCC4, IGFBPL1, IGLON5, IGSF1, IGSF10, IGSF11, IGSF21, IGSF3, IGSF5, IGSF9, IGSF9B, IKZF2, IKZF4, IL15, IL17RB, IL17RD, IL18BP, IL1RAPL2, IL20RA, IL20RB, IL2RB, IL34, IMPA2, INA, INAVA, ING5, INHBE, INO80D, INPP5J, INSR, INSYN1, IQSEC2, IQSEC3, IRF2BPL, IRF4, IRF6, IRS1, IRS2, IRS4, IRX2, ITGA7, ITGB4, ITIH5, ITPK1, JADE1, JADE2, JAKMIP2, JARID2, JMJD7, JMJD7-PLA2G4B, JMY, JPH3, JPH4, KAT6B, KAT7, KBTBD8, KCNAB1, KCND1, KCNG3, KCNH6, KCNH8, KCNK1, KCNK12, KCNK2, KCNK5, KCNMA1, KCNN1, KCNQ2, KCNS1, KCNS3, KCNT2, KCTD14, KCTD8, KDF1, KDM1A, KDM2B, KDM6A, KDM8, KHDRBS2, KIAA0930, KIAA1958, KIF17, KIF1A, KIF21A, KIF21B, KIF5A, KIF7, KIFC2, KIRREL2, KIT, KIZ, KLC3, KLF15, KLF8, KLHDC7A, KLHL23, KLHL26, KLK10, KLKB1, KLRG2, KNDC1, KRABD2, KREMEN2, KRTCAP3, KSR2, L1CAM, L1TD1, L2HGDH, LAD1, LAGE3, LAMA1, LAMA2, LAMA3, LAMC2, LARGE1, LARGE2, LARP1, LARP6, LCK, LEFTY1, LEFTY2, LGALS3BP, LHFPL4, LHPP, LIG3, LIN28A, LIN28B, LINGO1, LIPT2, LITAF, LMO3, LMO7, LMTK2, LMTK3, LNP1, LONRF2, LPAR2, LPAR3, LPAR4, LRAT, LRFN1, LRGUK, LRIG1, LRP1, LRP2, LRP3, LRP5, LRP8, LRRC1, LRRC2, LRRC37A, LRRC49, LRRC75A, LRRK1, LRRN1, LRRTM3, LRRTM4, LSM6, LSR, LTB4R, LTB4R2, LTBP3, LY75-CD302, LZTS1, M1AP, MACC1, MACROD1, MAD2L2, MAFA, MAGEA4, MAGI1, MAGI2, MAL2, MAP3K14, MAP3K4, MAP3K9, MAP6D1, MAP7, MAP7D2, MAP9, MAPK4, MAPK8IP1, MAPK8IP2, MAPT, MARVELD2, MARVELD3, MAT2A, MATK, MATN2, MATN3, MATN4, MB21D2, MBLAC1, MBTD1, MCF2, MCF2L, MCM4, MCRIP2, MDM4, MED12L, MEGF10, METTL26, METTL27, MFAP4, MFGE8, MFSD2A, MFSD6L, MGST1, MID1IP1, MIF, MIS18A, MIS18BP1, MKX, MLEC, MLPH, MMP17, MMP23B, MMP25, MN1, MOB3B, MOCOS, MPP2, MPP7, MPV17L, MREG, MRGPRF, MRO, MSH2, MSH6, MSI1, MSI2, MT1E, MT1F, MT1G, MT1H, MT1X, MTA3, MTAP, MTARC1, MTCL1, MTMR1, MTMR7, MTX3, MUC4, MX2, MXRA8, MYBBP1A, MYBPC2, MYCL, MYCN, MYH11, MYH14, MYH2, MYH3, MYO3A, MYO5C, MYOCD, MYOZ3, MYSM1, NACC1, NAGS, NALCN, NALF2, NANOG, NANOS1, NAP1L2, NAP1L3, NASP, NAT10, NAV2, NBEA, NCAN, NCCRP1, NDUFAF8, NDUFC2-KCTD14, NEB, NEBL, NECAB1, NECTIN1, NEDD4L, NEFM, NEGR1, NEK8, NELL2, NEU3, NFASC, NFATC4, NFE2L3, NFXL1, NFYB, NHERF1, NHS, NHSL3, NICOL1, NIPSNAP1, NKAIN1, NKAIN4, NKD1, NKX1-2, NLGN1, NLGN3, NLGN4X, NLRP7, NMNAT2, NMRK2, NMU, NNAT, NOCT, NODAL, NOLC1, NOS1, NOTCH2, NOVA1, NPAS1, NPIPB3, NPTX1, NPTX2, NQO2, NR2F6, NR3C2, NR6A1, NREP, NRXN1, NRXN2, NSD1, NSG1, NSUN5, NSUN7, NT5DC3, NTN1, NTS, NUCLEOLIN, NUDT12, NUP160, NUP210, OBSCN, OBSL1, OCIAD2, OCLN, ODAD4, OGA, OGDHL, OLFM1, OLFM2, OLFML2A, OLFML2B, ORC1, ORMDL3, OSBPL1A, OTUD7A, OTULINL, OTX2, OVOL1, OVOL2, OXCT2, OXLD1, OXTR, P2RX5, PABPC1L, PABPN1, PACSIN1, PACSIN3, PADI2, PAICS, PAIP2B, PAK1, PAK3, PAK6, PALM2AKAP2, PALM3, PANX2, PAPLN, PAQR5, PAQR9, PARD6B, PARD6G, PARM1, PARP1, PARP8, PASK, PATJ, PAWR, PAXBP1, PCBP3, PCDH11X, PCDHA1, PCDHA11, PCDHGA11, PCDHGA4, PCDHGA9, PCDHGB5, PCDHGC4, PCED1B, PCNX2, PCOLCE, PCOLCE2, PCSK1, PCSK9, PCYT1B, PDCD2L, PDE4A, PDE7A, PDE9A, PDK1, PDK3, PDP2, PDPN, PDZD4, PDZRN3, PEG3, PELI3, PER2, PER3, PEX2, PEX5L, PFAS, PFDN6, PGAP3, PGBD5, PHC1, PHETA2, PHF21B, PHGDH, PHLPP1, PHLPP2, PHYHIP, PIANP, PIF1, PIK3R2, PIK3R5, PILRB, PIM1, PIM2, PIP4K2C, PIP5K1B, PIP5KL1, PIPOX, PIWIL2, PKDCC, PKP1, PKP2, PKP3, PLA2G7, PLAAT3, PLAAT5, PLAC9, PLBD1, PLCH1, PLCXD1, PLD5, PLEKHA4, PLEKHA5, PLEKHA6, PLEKHA7, PLEKHF1, PLEKHG3, PLEKHG4, PLEKHG4B, PLEKHG6, PLEKHH1, PLEKHH2, PLP1, PLPP2, PLPPR3, PLPPR4, PLPPR5, PLS1, PLTP, PLXNB1, PMAIP1, PMEL, PMF1-BGLAP, PNISR, PNMA2, PNMA3, PNMA6A, PNMA8A, PNN, PNPLA5, PODXL, PODXL2, POLR2I, POLR3G, POMK, POTEM, POU2F1, POU3F1, POU5F1, POU5F1B, PPAN, PPAT, PPFIA3, PPFIA4, PPL, PPM1B, PPM1E, PPM1H, PPM1J, PPP1R12B, PPP1R14A, PPP1R17, PPP1R1A, PPP1R1B, PPP1R3C, PPP1R9A, PPP2R1B, PPP2R2B, PPP2R2C, PPP4R4, PPRC1, PRDM14, PRELP, PRIMA1, PRKAA2, PRKAR1B, PRKCG, PRKCI, PRKCZ, PRKG2, PROCA1, PRODH, PROM1, PROM2, PROSER1, PRPF39, PRPF40B, PRPH2, PRR19, PRRG4, PRRT3, PRSS12, PRSS16, PRSS8, PSAT1, PSD, PSD3, PSMB8, PSMG4, PSPC1, PSRC1, PTBP2, PTGES, PTGIS, PTGR2, PTN, PTPN13, PTPN3, PTPN5, PTPRJ, PTPRR, PTPRS, PTPRT, PTPRZ1, PUS1, PVRIG, PWWP2A, PXYLP1, PYGM, QNG1, QPRT, QSER1, QTRT2, RAB11FIP1, RAB11FIP4, RAB15, RAB17, RAB19, RAB20, RAB25, RAB39A, RAB39B, RAB3B, RAB42, RABGAP1L, RABL2A, RAD54L, RALGPS1, RALGPS2, RAP1GAP, RAP1GAP2, RAPGEFL1, RARG, RARRES2, RASAL1, RASEF, RASGEF1A, RASGRF1, RASL10B, RASL11A, RASL11B, RASL12, RBFOX3, RBM14-RBM4, RBM41, RBM47, RBPJ, RBPMS2, RCAN3, RCC2, RCOR2, RDM1, REEP2, REEP6, RET, REX1BD, RGL3, RGMA, RGS7BP, RHBDL3, RHOD, RHPN2, RIC3, RIMKLA, RIMKLB, RIMS2, RIMS3, RIMS4, RIPOR2, RIPPLY3, RMI2, RND2, RND3, RNF125, RNF126, RNF150, RNF157, RNF175, RNF182, RNF212, RNF43, RNF44, ROR1, ROR2, RORB, RPA3, RPRM, RPS6KA6, RRAGD, RRAS2, RRP1B, RSKR, RTKN2, RTN4R, RTN4RL2, RTP1, RUBCNL, RUNDC3B, RYR1, RYR2, S1PR2, S1PR5, SACK1B, SACK1D, SACK1F, SACK1G, SACK1H, SALL1, SALL2, SALL3, SALL4, SAMD15, SAPCD2, SAV1, SBK1, SCG3, SCG5, SCGB3A2, SCML2, SCN4A, SCN5A, SCN8A, SCNN1A, SDC1, SDC2, SDC4, SDR42E1, SEC14L4, SEC14L5, SEC61A2, SELENOV, SEMA3A, SEMA4A, SEMA4B, SEMA4D, SEMA5B, SEMA6A, SEMG1, SEPHS1, SEPTIN3, SEPTIN4, SERINC2, SERPINA5, SERPINF1, SERTM1, SETD4, SETD6, SEZ6, SFMBT1, SFRP1, SFRP2, SFTPB, SGPL1, SH2D3A, SH2D4A, SH2D5, SH3BGR, SH3GL2, SH3GL3, SH3YL1, SHANK2, SHC3, SHD, SHISA2, SHISA3, SHISA6, SHISA9, SHISAL1, SHISAL2B, SHPK, SHROOM3, SIGLEC8, SIK3, SINHCAF, SIPA1L1, SIRT1, SIT1, SIX4, SIX5, SKIL, SLAIN1, SLC10A4, SLC12A1, SLC12A7, SLC12A8, SLC13A3, SLC13A4, SLC15A2, SLC15A3, SLC16A1, SLC16A10, SLC16A14, SLC16A2, SLC16A9, SLC19A2, SLC19A3, SLC1A3, SLC1A6, SLC22A3, SLC22A5, SLC24A2, SLC24A3, SLC25A21, SLC25A29, SLC27A6, SLC29A1, SLC29A4, SLC2A1, SLC2A4, SLC30A3, SLC33A2, SLC34A2, SLC35F1, SLC37A2, SLC38A4, SLC38A5, SLC39A10, SLC39A14, SLC4A3, SLC68A1, SLC6A15, SLC6A6, SLC6A8, SLC6A9, SLC7A3, SLC7A5, SLC7A8, SLC8A2, SLC9A4, SLC9A7, SLCO1A2, SLCO4C1, SLCO5A1, SLITRK1, SLITRK3, SLITRK5, SMO, SMOC2, SMPDL3B, SMYD5, SNAI3, SNCB, SNTB1, SNTG2, SNX27, SOBP, SOCS1, SOCS7, SORCS3, SORL1, SOWAHC, SOWAHD, SOX11, SOX13, SOX15, SOX2, SOX3, SOX4, SP4, SP8, SPECC1, SPEG, SPIB, SPIN2A, SPIN3, SPINT1, SPINT2, SPMIP5, SPOCK1, SPSB4, SPTBN2, SPTSSB, SRCIN1, SRGAP3, SRRM1, SRRM3, SRRM4, SRSF5, SSC4D, SSH3, SSTR2, ST14, ST6GAL2, ST6GALNAC5, ST8SIA3, STAC2, STAMBPL1, STC2, STEAP2, STEAP3, STK26, STK33, STK35, STK38L, STMN3, STON2, STOX1, STOX2, STRA6, STRBP, STX1B, STXBP5L, STXBP6, SUDS3, SULT1C2, SULT4A1, SV2B, SYN1, SYN2, SYN3, SYNDIG1L, SYNE4, SYNGAP1, SYNGR1, SYNGR3, SYNPO2, SYP, SYPL2, SYT13, SYT2, SYT3, SYT4, SYT6, SYT7, SYTL2, TAC3, TAF10, TAF4B, TAFA4, TAFA5, TASOR2, TBC1D3, TBC1D3F, TBL1Y, TC2N, TCEAL2, TCERG1L, TCF7L1, TCL1B, TCOF1, TDRD1, TDRP, TEAD2, TEAD3, TEDC2, TEF, TENM1, TENT5B, TERF1, TERT, TESMIN, TET1, TEX10, TEX15, TFAP2C, TFAP4, TFB1M, TFCP2L1, TFDP2, TFR2, TGFA, TGIF1, TGIF2, THAP9, THBS2, THBS4, THRB, TICRR, TIGD7, TIMCC, TIMP4, TJP3, TLCD1, TLE1, TLK1, TLL2, TLR2, TMA16, TMC5, TMEFF1, TMEM108, TMEM125, TMEM130, TMEM132B, TMEM132D, TMEM145, TMEM151B, TMEM160, TMEM178A, TMEM198, TMEM200C, TMEM216, TMEM25, TMEM254, TMEM268, TMEM38A, TMEM47, TMEM52, TMEM59L, TMEM63C, TMEM8B, TMEM92, TMPRSS2, TMSB15A, TMSB4Y, TMT1A, TMTC1, TNFRSF8, TNFSF11, TNK1, TNNI3, TNNT1, TNNT2, TNRC6A, TNRC6B, TNRC6C, TOM1L1, TONSL, TOP1MT, TOX, TOX3, TPD52, TPGS1, TPPP, TRABD2A, TRAF5, TRAPPC14, TRAPPC6A, TRDN, TRERF1, TRHDE, TRIB2, TRIL, TRIM14, TRIM22, TRIM36, TRIM45, TRIM54, TRIM6, TRIM6-TRIM34, TRIM71, TRIML2, TRMT11, TRPC4, TRPM3, TRPM7, TSEN2, TSHZ3, TSPAN33, TSPOAP1, TTBK1, TTC32, TTC39A, TTC39B, TTC39C, TTLL12, TTLL6, TTN, TTPAL, TTYH1, TTYH2, TUB, TUBB4A, TULP1, TUSC2, TXLNG, TYSND1, TYW1B, UBALD1, UBE2K, UBE2L6, UBE2S, UBIAD1, UBN2, UBR5, UBXN10, UBXN2B, UCK2, UGP2, UGT3A2, UGT8, UNC119, UNC13A, UNC5A, UNC5D, UNC79, UNC93B1, UNG, UPK3B, USP2, USP43, USP44, USP49, USP9Y, UST, UTP20, VANGL2, VASH2, VASN, VAT1L, VCAN, VEGFA, VENTX, VGF, VGLL3, VIPR1, VLDLR, VRTN, VSIG10, VSIG10L, VSNL1, VWA1, VWA2, VWDE, WASF3, WDFY2, WDR12, WDR17, WDR27, WDR35, WDR72, WFDC2, WFIKKN1, WIF1, WIPF3, WNK2, WNK3, WWC1, XAF1, XDH, XK, XKR5, XRCC2, XRCC3, XYLT1, YBX2, YDJC, ZBED3, ZBED5, ZBTB12, ZBTB24, ZBTB3, ZBTB37, ZBTB39, ZBTB44, ZBTB8B, ZC3H12D, ZC3H4, ZDHHC11, ZDHHC22, ZDHHC23, ZFHX2, ZFHX4, ZFP37, ZFP42, ZFP69B, ZGRF1, ZIC2, ZIC3, ZIC5, ZIK1, ZIM2, ZKSCAN7, ZMAT4, ZNF10, ZNF100, ZNF107, ZNF114, ZNF117, ZNF121, ZNF134, ZNF135, ZNF138, ZNF141, ZNF165, ZNF177, ZNF195, ZNF212, ZNF215, ZNF219, ZNF221, ZNF239, ZNF253, ZNF273, ZNF280C, ZNF281, ZNF286A, ZNF296, ZNF300, ZNF311, ZNF331, ZNF334, ZNF354C, ZNF365, ZNF397, ZNF398, ZNF418, ZNF423, ZNF429, ZNF43, ZNF431, ZNF443, ZNF460, ZNF462, ZNF470, ZNF480, ZNF483, ZNF485, ZNF488, ZNF493, ZNF501, ZNF502, ZNF518A, ZNF519, ZNF528, ZNF550, ZNF552, ZNF558, ZNF559-ZNF177, ZNF560, ZNF57, ZNF573, ZNF577, ZNF578, ZNF579, ZNF587, ZNF587B, ZNF589, ZNF594, ZNF595, ZNF607, ZNF616, ZNF620, ZNF649, ZNF660, ZNF662, ZNF678, ZNF680, ZNF681, ZNF682, ZNF695, ZNF696, ZNF708, ZNF714, ZNF717, ZNF718, ZNF721, ZNF726, ZNF732, ZNF766, ZNF770, ZNF782, ZNF784, ZNF793, ZNF8, ZNF80, ZNF814, ZNF827, ZNF829, ZNF836, ZNF841, ZNF844, ZNF850, ZNF865, ZNF878, ZNF880, ZNF883, ZNF90, ZNF91, ZNF92, ZNF93, ZNHIT2, ZNRF2, ZNRF3, ZSCAN10, ZSCAN12, ZSCAN2, ZSCAN23, ZSCAN29, ZSCAN31, ZSWIM1, ZYG11A
